Paper: PMC11246968
Source: Rummagene, which extracts columns of genes from supplementary tables. Genes are given as human symbols even where the study used another organism, and not in the table's order.

Column: fonc-14-1405170.nxml-Table_1-FoundationOne_CDx_NGS_Results
Genes (5): APC, CDK8, DAXX, FLT3, TP53
